Paper: PMC12885656
Gene lists read by software from the paper's tables and supplementary files (Rummagene). Names were converted to human gene symbols, whatever the organism studied; row order is not kept.

Column: medi-105-e47614-s001.docx-1-Table_S2_Causal_effects_of_ferroptosis-related_genes_on_IBD
Genes (20): HSPA5 TIMP1 ASAH2 POR SNCA EGFR PARK7 IDO1 LIFR ADAM23 STAT3 AKR1C3 MAPK3 G6PD MUC1 IFNA5 MDM4 PIR ENPP2 HMOX1
